Paper: PMC3004788
Source: Rummagene, which extracts columns of genes from supplementary tables. Genes are given as human symbols even where the study used another organism, and not in the table's order.

Column: pone.0015188.s003.xls-repressed_genes-Dataset_S3_GR-repressed_Genes_containing_or_locating_nearby_GBRs_in_3T3-L1_adipocytes
Caption: by microarray are shown in Dataset S2. Overall, we identified 337 glucocorticoid responsive genes (**Dataset S3**)  GR-regulated Genes containing or locating nearby GBRs in 3T3-L1 adipocytes. The overlapping genes identified in both ChIPseq (Dataset S1) and microarray (Dataset S2) were isolated by a web-based bioinformatic tool, Venn Diagram Generator (http://www.pangloss.com/seidel/Protocols/venn.cgi). DEX-activated or repressed genes are shown separately.(XLS)  Click here for additional data file
Genes (119): TAP2 PIK3CB WDR6 CDKN2C MCM10 CDON TGFBI GBP2 GINS2 CDCA7L EIF5A MSMO1 SNRPC CDK4 RILPL2 PRLR FDPS NFATC4 ANKS6 NABP1 MRPL12 MCC HCAR2 CBR3 CLIC1 FZR1 IGFALS RAB3A DUSP4 RFC1 ENC1 CCL7 MMP11 CISH CAVIN3 HSD17B7 PPAN ABI3 ADRB3 PSMB10 DGAT1 PPIF PTGES MVK KMT5A PAK4 TMEM120A EMP1 LPAR6 CPNE2 GAMT DTX2 DHRS7 PARD6G FABP5 SCARA3 PRMT1 HDHD3 RPIA ST3GAL6 DUSP6 DEPTOR LRRC17 GADD45A CENPB TSPAN12 HCAR1 APEX1 NTN3 SNRPA SLIT2 COX10 ITGA11 STBD1 EIF6 MAPK8IP1 MLLT11 FZD2 INHBB UNC119 RAB32 NRN1 SLC40A1 NFIX MED28 STIP1 DHCR7 KMT5C GALE HMGCS1 QRSL1 MVD IRX3 SPON2 SYNPO IFIT3 SET STC1 RASL12 MRTO4 TMEM53 LHFPL2 NACC2 PLIN1 WASF1 GPER1 CCDC85B NOS3 MARCKS TUBB2B ALYREF LASP1 MKX ALCAM FFAR2 ACSL3 AQP5 SLC35B4 SERTAD4

Column: pone.0015188.s003.xls-repressed_genes-Unnamed_2
Genes (43): ARL4A PRPS1 TGFB2 TBC1D13 PDGFRB EBF1 VCAM1 ELOVL6 VGLL4 NIPSNAP1 G0S2 PGRMC2 HMOX1 GLIS3 STARD4 STK39 SLC25A1 SFRP2 CXCL5 TMTC4 CYB5B HAS2 ADAM19 PPARGC1A TENM4 PEMT SLC25A10 FBXL14 NT5M NNMT CDC42EP3 WNT5A SUCNR1 ZEB2 ABCB9 RAD50 DIRAS2 SMAD3 AK2 FGF10 APCDD1 ABCD2 SLC8A1

Column: pone.0015188.s003.xls-activated_genes-Dataset_S3_GR-induced_Genes_containing_or_locating_nearby_GBRs_in_3T3-L1_adipocytes
Genes (71): LXN TNFRSF25 KLF9 ATG12 MCL1 SETDB2 NR2F1 DUSP16 DDI2 DOK1 ACSM3 APPBP2 ITPRID2 NRAP POLN TNS1 WNK4 APOC3 FMO1 SLC35E4 SMARCA1 PPIL6 PDGFRA NUDT7 WIPI1 ANGPTL7 RNF103 HEPH PPP1R2 BRPF1 GLUD1 UBE2A HSPA2 SHROOM1 NUDT4 HACD2 NR2F6 NDN DCUN1D3 HSPB1 VASN NR1D1 TNFRSF1A ANGPTL2 CBFB KLF2 RAMP2 THBD DCTN3 NEK9 CDK5RAP1 S100A8 MOB1A HTRA2 DNAJB4 SMAD1 AHCY AP4B1 NBL1 TGFBR2 GJC1 IVNS1ABP FOXO1 VCAN CPEB2 BIRC2 TXNIP MC5R MBD1 TRAFD1 LIMS2

Column: pone.0015188.s003.xls-activated_genes-Unnamed_2
Genes (252): PKP4 SLC25A33 KATNAL2 HP NDRG1 COL6A3 CTSL KANK1 ZFP36 ANGPTL4 LOX PTEN WAPL PRODH NPM3 FGFR1 FOSL2 SLCO3A1 FBXW8 MFHAS1 ATP1A2 NFKBIZ TRPC1 MYOF RIN3 LGALS4 PKP2 KYAT1 IFNGR1 ALAS1 PHTF1 PAPPA SAV1 TRIT1 NEDD9 SDC4 UBFD1 PER1 NET1 S100A10 GPIHBP1 C4A PTGDS APBB2 VLDLR PDP1 SIK2 PLPP6 MYO1B SLC39A14 SMARCD2 PKD2L1 TRIM26 USP2 ERRFI1 COL4A1 ALDH1A1 NAV1 FMO3 CCN1 CYP1B1 LEF1 TLE1 SLC3A2 MXD4 COBLL1 INTS3 CDO1 ZXDC MTMR14 FKBP5 SNTA1 THUMPD1 RAD51C PER2 AXL CPM BMPER FST SLC46A3 ARRDC3 CDC37L1 FOXRED2 SLC29A3 AP2A2 ADAMTS1 STIM1 SYN2 AGPAT4 BCL6 EPN2 SNRK ZFAND3 MOCS1 AFF1 HERPUD1 PORCN VDR RGS2 SGK1 GPT2 WASF2 SOCS2 GLUL CAT RASA3 TAX1BP1 NFKBIA LIMK2 OSBPL1A RABGEF1 BAIAP2 LCN2 NAMPT RANBP9 ASPH SLC7A5 NFIL3 ADAMTS15 PRR15L CNNM2 CDC45 XDH TCN2 SPSB1 SLC10A6 H6PD GDPD1 SUN2 PLA2G12A SCARA5 MYLK SULT1A1 ZMIZ1 LIMK1 RBMS2 EEF2K INSIG2 TNFAIP3 PPP1R3C RHOB FBXO31 MTHFD2 PLEKHF1 CDK20 TOB2 PIK3R1 HIPK1 TAMALIN DUSP14 LPIN1 PRELP SIDT2 TES SLC22A5 ANKRD46 PLEKHG5 ACER2 TTC7A CLEC2D CNKSR3 TG REEP3 ADGRG2 TACC1 ARID5B INSL6 AHCYL1 OSTM1 PELI1 KLF13 TMIE GADD45G DUSP18 EHD3 SYDE2 VEGFC SPHK1 TLE3 MC2R LZTS2 AGT EXOC2 ATL2 RHOJ SLC45A3 PMVK TBL1XR1 AMPD3 MAP3K6 DCLRE1B CHAC1 RGS3 PPA1 TGM2 RIN2 SNX24 DDIT4 AIFM2 RHOU IL6R PRICKLE1 SESN1 UBE2G2 RORA STEAP2 ST3GAL1 GPAT4 FGFR2 MARVELD1 USP54 ARHGEF3 DUSP1 HIF3A ADRB2 SLC19A2 ADAMTSL4 CAB39L SCNN1A MUC2 TRIM29 MRAP POLE4 ZBTB16 ERLIN1 RPRML DPEP1 ADARB1 SNX10 CSRNP1 LPXN SCD5 HK2 OSBPL11 CARD14 VMP1 MERTK SGPL1 CABLES1 ZHX3 CDKN1A TEAD4 ANXA4 PDK4 TSC22D3 RNF185 GLRX3 PLD1 CERS6 BTG1 MRAS HNRNPLL

Column: pone.0015188.s007.xls-primers_for_expression-Unnamed_0
Caption: Biosystems. Rpl19 gene expression was used for internal normalization. Primer sequences are listed in **Table S2**  Primers used for cloning GBRs into pGL4.10E4TATA reporter plasmids. (XLS)  Click here for additional data file
Genes (13): LIPE SCD5 PLIN4 VLDLR SCD AGPAT2 MGLL RPL19 LRP1 CD36 LPIN1 SLC27A2 GPAT4

Column: pone.0015188.s006.xls-Sheet1-Unnamed_0
Caption: PGL4.10-TATA. The entire collection of reporter plasmids used in this report is listed in **Table S1**  Reporter Assays of GBRs. (XLS)  Click here for additional data file
Genes (11): LRP1 SLC27A2 GPAT4 CD36 LIPE SCD5 GPAT3 VLDLR AGPAT2 PLIN4 MGLL

Column: pone.0015188.s005.xls-Sheet2-Dataset_S5_GR-regulated_genes_in_3T3L1_adipocytes_that_contain_or_located_nearby_1_804_overlapping_binding_sites
Caption: 3T3-L1 adipocytes, 153 genes have GBRs in this list of 1,804 overlapping binding sites (**Dataset S5**)  Overlapping GBRs identified in 3T3L1 adipocytes and preadipocytes. The overlapping 1,804 GR binding regions in 3T3-L1 preadipocytes (56) and adipocytes (this report) were shown. Furthermore, genes that locate nearest to these 1,804 GR-binding regions are shown.(XLS)  Click here for additional data file
Genes (812): PRKAR2A FNDC3B PLCB1 PAPSS1 ANO1 TMEM67 KBTBD12 ATP10A PDCD4 PLCB4 NEK7 SAMHD1 PHLPP1 ASPH GALNT9 PARD6B SLC41A2 JADE2 SLC25A21 CCDC3 ST3GAL5 GALNT16 PPP1R1C PPL CST3 ASB4 ABCA1 LSM3 SYT2 ERGIC1 NT5M TEF TTC27 LTBP1 KIF16B ATP6V1H ANO6 HPCAL1 UPF2 GPR157 EDN1 HDAC7 COL12A1 PSD3 TOR3A EIF3H NRG1 TSEN2 DCBLD2 TNS1 NMNAT2 PCBP3 TSPAN9 AMPD3 DCN CDKN2B TMC1 HTRA1 FAF2 PLXND1 LRSAM1 NALCN HAL CREG1 LUM ACYP2 FRMD6 JADE1 TBC1D14 TTC21B ERC2 EXOC6B SNAP25 HIF1A HEMK2 PRL SLC45A1 SF3B1 ITGA5 CDH2 ZFAND5 VEPH1 PDE4B ST6GALNAC1 ARHGAP29 BPNT2 PGM2 OXR1 DNAH12 REPS2 ID3 TANGO6 KPNA2 RARB PRKCE TRIM50 ARHGAP15 MRPS18A SGF29 SLC4A5 TRERF1 ETS1 BNIP1 GNAQ DNM3 MAF FMN1 GALNT11 BDH1 BCO1 ANTXR1 MND1 GRIA2 NUAK2 LAYN PDS5B MKLN1 CAPZB LRIG1 MT4 LPP OSBPL9 MRPL45 PYHIN1 ADGRL3 PRKCH PICALM PHKA2 STK38 TIGD2 FZD8 FOXP1 COQ2 ANGPT1 NAV2 SNX19 PAK6 ADAMTS5 TRPS1 PAK3 UBB FSIP1 HRH4 ABHD5 CD93 F7 SASH1 DMP1 SCFD2 MEP1A EFNB2 FOXO3 HMG20A SP3 TSKU ADA ADGRG2 FSHR SLC38A4 CCNG2 PTPRS NUP214 EPAS1 STAB2 HTRA3 IRF2BP2 ADGRL4 PIWIL4 C1QTNF1 FATE1 PARN MMP2 AP1G1 LNX1 CRISPLD2 ZNRF3 CD69 RUNX3 B3GALNT1 TBC1D1 MRGPRG TRIB1 ATP6V0D1 BCAS1 KLF15 TBX15 AGAP1 FBLN1 SHOC2 COL5A2 NGF NFIA TANK HMBS EHF KLF12 EBF1 ORAI2 ABCA4 RDH14 SERPINE2 CERS6 SLC25A29 CEMIP2 COL3A1 ADAM10 EIF4EBP3 RNF115 MATN2 CHRDL1 ERCC6L ABI3BP MACROD2 PLCE1 COBLL1 COL8A2 RMND5A TBC1D4 STEAP2 NCAM1 COX11 SRFBP1 MID1 MBP CENPM EMCN MBD5 SPARC TMEM71 PDE4DIP OSMR LGALS4 EEFSEC LDLRAD3 KCNJ3 CDKAL1 TANC1 ARHGAP28 FGR PRDX6 GULP1 MOCS2 NUFIP1 RAP2A HIF3A ADGRL2 DUSP10 EZH2 ETV6 IDO2 NYX CAMK2D LAMC2 SVIL MRC1 NINJ2 BABAM2 CHN2 SLC25A13 PPP1R12B LGR4 ZEB2 ACTN1 MORF4L2 INTS10 PRR16 DNMBP PHF6 FMN2 FOSL2 DOCK1 ZMIZ1 BCL11A KMT2C JAG1 PCDH19 KCNJ2 LRP6 STIMATE DDAH1 RESP18 RPL7A AXL PIP DDR1 USP38 VEGFA PTK2B BCAR1 UBTD2 MYRIP STT3B SULF2 IRAG1 TENM4 IDH2 WEE1 MYOCD BOC TTLL6 PRKAR2B SLIT3 SH2D6 APBB2 CHD9 XIRP1 MCPH1 PALM2AKAP2 SUMF1 CUEDC1 PODXL ATG7 BCL2L10 ADRA1B TRIM2 EMC2 SLC43A1 NID2 APBA1 MITF FOXK1 CDC42EP4 MUSK PITPNM1 SLC7A6 NHS CBL NMBR TACC1 TBL1X BAHCC1 GBE1 SEC23IP RFX3 SH2D4A EDC3 CHCHD3 DUSP4 CP NUDT9 CHST11 OTUD7B TMEFF2 COPB1 RUFY4 PBX1 PTER ROCK2 RAD51B RAB4A DMRTA1 CELF2 RAPGEF4 KTN1 ROR1 MED13L IL1R2 MRPS6 CACNA1C PRIM2 ZFP36L2 BTRC TNFRSF8 PALLD RGL1 SPP1 ZYG11A CASK LNPEP CSMD3 PDLIM5 RILPL1 CFDP1 HPGD CBLB FNDC7 GXYLT2 SNTA1 MAST2 ADNP2 PRICKLE2 MRPL1 FCRLB SIAH1 SOCS2 HIPK2 CIC CLXN JUN FBXL17 CCL17 FJX1 APLP2 ZC3H12C SLC35B3 SYK FTH1 RPGR SLC28A1 ADAMTS14 ERAP1 TXNDC5 MGRN1 BMAL1 THADA RAB28 TCF23 MPP7 FOXN3 ACVR2A IFRD1 IGFBP4 TAF8 SLC16A11 PELI2 AKAP13 HOPX SAXO6 HDAC11 LYPLAL1 SLC6A6 FOXS1 GLDC CUBN CAMKK2 MAD1L1 NID1 TSPYL1 VPS13B PMEPA1 MEF2B ME3 DLG5 VCAN IL1RN VAV2 POLDIP3 SYT12 NT5E MPDZ IQSEC1 CAPG TASP1 IL15RA RHOJ LRRC28 NSMCE2 DDX10 MBNL2 ZFAT MCHR1 SYDE2 COQ8B GABRR2 CPVL ASTN2 TNKS2 SNED1 SEC62 CLEC14A GALNT12 VTI1A NIN SLC45A4 TMEM50A ATP2B1 CORO7 RBBP6 TRAF3IP2 IL1RAP RTKN2 ZBTB1 PTPN1 KALRN GRAMD1A KAT2B WNT5A DDC RERE MAP3K5 ANK2 GRIA1 GALNT7 ZBTB20 SH3RF1 SEMA6D TTC29 EGLN3 OPRL1 GPAT4 NMU FSTL1 SLC43A3 CDV3 ST3GAL1 HNRNPLL C1QTNF3 USP47 IP6K3 SH3BP5 TAMALIN GLIS3 PANK3 ZMYND8 ENOX1 CITED2 IGBP1 LRRK1 NIPAL2 LRP5 POU2AF1 METTL16 LPL KIF4A CAV2 SLCO3A1 TNN TGFBR3 MYO1H PID1 CNGA2 RASSF2 ZFP1 SORBS1 ADGRF1 DENND2B TTLL7 ZBTB40 CAMK1D ADH7 GNAO1 ADCYAP1R1 TRPM3 TLN2 CMKLR1 DLGAP2 SCAF8 MBNL3 SLC25A26 SOX5 DUS1L ESF1 STON1 TMED10 FBXW8 ANXA2 CD164L2 ADAMTS9 EPYC CDC7 PARD3 SCD LCLAT1 DCP1B MYO16 XTBD1 CSRP2 ATP6V0E1 PLXNA2 LPCAT3 MFHAS1 IL36R MED9 GLIS1 SSH2 MMP8 ADARB1 KCNV2 RAB10 ANKRD29 SYN3 TMEM106B CHAF1A A4GALT IFITM2 CD180 HSF2BP PPARG CDK6 ABLIM1 PREB SLC4A1AP APPL2 PIR SLC2A13 ADAMTS2 ITGB6 KDM7A BAZ1A ANKRD9 FAABTP KLF6 KIF6 UCHL1 BACH2 MBD2 XRRA1 SH3PXD2B PRG4 PPCDC LAPTM4A DYNC2I1 CTSO GLP2R MLH3 CAV1 GPRIN3 OLFML3 DDR2 PRKCA COL6A2 COL11A1 NT5C1B UST LYST TNS2 ACTN4 TNRC6A PDZD7 EIF4E3 DENND2A IL18R1 GPM6B STK38L CYP2R1 BTC RRAS2 KDM3A FMO2 SCARA5 RBFOX2 RBMS3 BCL11B PRR5 HSPA8 ARSJ MTOR HIBADH LMBR1 IQCK GCNT1 AP2B1 WWOX SCD5 PIWIL2 PITPNA ST3GAL2 CELF6 GCLC ISCA2 EZH1 PPTC7 AHNAK MAST4 KLHL2 VMP1 GRAMD2B PAPLN DEF8 CCDC91 IRF2 CDH5 CLNK PRUNE2 CRADD CALML3 ITPR1 PRR15 CPEB3 SERP2 EGLN2 ABRA EPHA7 COL24A1 ABCC4 PKP4 MAP2K4 PDGFC ZNRF4 SP9 DCAF6 CDH13 TRIB2 SUPT3H DLG2 LYL1 SSPN ANXA4 GLRA3 IVD NF2 DAG1 EIF2AK3 WDR27 SLC14A2 ABCA6 ICA1L LRRIQ3 KRR1 SH3PXD2A FGL1 ADIPOR2 WRNIP1 NFIB PRKG1 MEGF9 ARHGAP12 LMO4 SYN2 ATF6 HS1BP3 BCLAF1 CEP41 SELENBP1 SYS1 ARMC2 PNLIP AGFG2 SLC24A5 BTBD3 DEPDC1B MRTFA EXOC2 GALK2 ITGB3 BCL2L1 ABL1 ZCCHC8 CCL1 LY86 PDE4D MAPK14 FES ASB7 XPNPEP1 GRK5 MTMR12 TPCN2 CENPP SCN9A RNF144B THSD7A BDNF RBM20 ZC3H3 CD47 TMEM87B GOPC SLC25A30 GMDS SORCS1 PDE6H FOXQ1 PRKAG2 SMOC1 PDE1A LARP4 HLCS LEPR TRIM56 GPC6 CPA2 LAMA2 IL31RA PSMA6 LRRC58 CEBPG PEX13 PMAIP1 PI15 TOB2 SPHK1 ZBTB7B ABCG8 STAU1 JAZF1 PHACTR1 HECW2 PMP22 DNM2 PKD1 TLR7 GLI3 COG6 THBS2 RYBP STIM1 APOBEC1 GSN BCKDHB MOXD1 FMNL2 UTRN GATB BCAT1 TLL1 IP6K2 KSR1 INHBA PLA1A CEP78 HOXA1 ANKRD33 TMEM17 SH3TC2 USP2 SMOX CYB5A GRK1 TNRC6B ARID5B CX3CL1

Column: pone.0015188.s005.xls-Sheet2-Unnamed_1
Genes (315): CNNM2 SLC25A10 CDKN2C TCN2 CBFB OSBPL1A HMGCS1 TSPAN12 SLC35E4 HP RNF185 TSHZ1 AK2 BIRC2 INSL6 PEMT LRRC17 MAGED2 ADAMTS1 PPARGC1A EGR2 NDN LPAR6 HCAR1 ADRB3 HSPA2 APOC3 FBXO31 CTSL GDF1 MCL1 LIMS2 SDC4 LRRC8A RABGEF1 NNMT MRAS WDR6 OSBPL11 INSIG2 TFRC RFC1 CENPB NR2F6 CTTNBP2NL MAP3K6 CDSN ABHD1 SBK1 DBP FOXO1 CDKN1A CDK5RAP1 FDPS LPAR4 FGFR2 ACACB PTGIS AQP5 PMVK CYP1B1 CDCA7L TMT1B METRN MTMR14 RAB32 GDPD1 SAA4 MMP11 PRPS2 HIPK1 C4A DOK1 PSMB10 EXOSC6 SHROOM1 GLUD1 EMP1 GSTA4 SVBP ATG12 OSR2 ADRB2 PPIL6 PPP1R2 GPRC5B DTX2 SGMS2 POLE4 PDPN EGR1 SLC25A33 HERPUD1 ERLIN1 SNRPC HSPB1 FGA DUSP14 KLB VASN PAK4 SLC29A3 IRX3 TG PTGDS TES CBR3 TNS1 NPM3 CYP51A1 DGAT1 NOS3 RILPL2 CHCHD4 INHBB IGF1 DCUN1D3 MUSTN1 THBD CSRNP1 EIF5A PARD6G TNFRSF1A MRPL12 NUDT16 DDIT4 AP4B1 TXNIP UBE2A CHAC1 LZTS2 TPM1 GPER1 S100A8 CDR2 ATP10D SCNN1A SLC1A5 NUDT4 NFKBIA STIP1 ZNRD2 SLC46A3 HCAR2 PDGFRB DOCK11 CISH NAV1 FGFR1 HDHD3 BAIAP2 ARRDC4 PPP1R1A IVNS1ABP MARCKS NAT8 APCDD1 RHOU RPA3 PLAC8 NFATC4 FFAR4 PLPP6 NR1D1 GADD45A TMEM53 MCC GSTA3 VEGFD RIN3 SLC25A1 SIDT2 SCARA3 FOXC2 ITPRID2 HOXD4 NABP1 PLEKHG5 VGLL4 SUN2 MC2R PRPS1 ALDH3B2 DOLK KMT5C ISCA1 MYCL PRMT1 DDI2 SLC8B1 TRAFD1 BRPF1 SLC45A3 RPIA LHFPL2 DIRAS2 SGPL1 MC5R DUSP18 LOX PLIN2 MRAP CAT WNK4 GPD1 APEX1 ABCD2 SMAD1 COX10 ZFYVE26 CCDC85B TMIE HACD2 ADAM9 APOD TPST1 DDIT3 MVD ACSL1 PTEN MED28 FZD2 MID1IP1 DHCR7 FMNL3 SULT1A1 NDRG1 KYAT1 GCLM CDC42EP3 ENC1 CNKSR3 GDE1 FFAR2 MSMO1 RASL12 KMT5A EEF2K WASF1 IFIT3 RAB3A PPARGC1B IGFALS PFDN2 ANKRD46 NET1 FLRT2 KLF2 OSTM1 UNC119 NRN1 ASPNAT PRELP TMEM120A QRSL1 ALAS1 TPST2 CCL7 TAP2 STBD1 KLF9 PPIF ATP1A2 MVK CPEB2 SLC19A2 SETDB2 EEF1AKMT1 PLA2G12A DUSP16 LIMK2 PKD2L1 FGF10 DCTN3 GAMT RPRML CLIC1 LXN ADAM19 CAB39L ULK2 TLE6 PHTF1 MARVELD1 MKX RIN2 FGF7 TBC1D13 LIMK1 TRIM26 POLN NR2F1 WAPL STARD4 CPM AGT HTRA2 MAT2A MXD4 EMP3 PIK3IP1 AP2A2 ALCAM RAMP2 ORM2 PTMS STAT3 MRTO4 PPA1 NIPSNAP1 G0S2 CPNE2 IFNGR1 HMOX1 BTG1

Column: pone.0015188.s005.xls-Sheet2-Unnamed_2
Genes (105): PORCN PELI1 FHL1 PPP1R3C SESN1 FOXRED2 CLEC2D NFKBIZ MERTK SLC7A5 ETS2 NFIL3 REEP3 SFRP2 PLD1 NAMPT DUSP1 PAPPA ZFAND3 UBE2G2 PER2 ORM1 EXT1 CXCL5 NRP1 MTHFD2 ADAMTS15 ERRFI1 ADAMTSL4 SLC39A14 SNX24 TGFB2 VDR CYB561 NT5C2 BMPER VLDLR RGS2 COL4A1 GAS6 RBMS2 PRODH SLC10A6 ATL2 NEDD9 GADD45G LPXN SGK1 CCN1 H6PD CDO1 TSC22D3 PER1 GLUL TAX1BP1 PIK3R1 PDK4 SLC3A2 MYO1B LPIN1 HK2 CDC37L1 CD36 ZHX3 TRIM29 IL6R EHD3 FKBP5 MYLK PLEKHF1 SCD5 RHOB VEGFC RASA3 DPEP1 SMARCD2 ARRDC3 ZFP36 ARHGEF3 AFF1 TNFAIP3 MOCS1 GABARAPL1 KLF13 ZBTB16 HAS2 AGPAT4 LCN2 SAV1 XDH BCL6 USP54 ADAM12 CCN2 RANBP9 FST COL4A2 SUCNR1 TEAD4 CYB5B TMEM38B PDP1 S100A10 ALDH1A1 PRICKLE1

Column: pone.0015188.s004.xls-Sheet2-Dataset_S4
Caption: and mammary gland formation, and the regulation of apoptosis, cell proliferation and signal transduction (**Dataset S4**)  Gene Ontology Analysis of Glucocorticoid Responsive Genes. Glucocorticoid responsive genes analyzed using gene ontology software (described in Methods). The genes identified in top categories of the functional annotation chart are shown.(XLS)  Click here for additional data file
Genes (83): WASF2 HNRNPLL SGPL1 PLA2G12A ELOVL6 INSIG2 TES SCD5 FOSL2 RHOB PLPP6 ZMIZ1 VLDLR AIFM2 CDKN1A ALDH1A1 CARD14 LPIN1 FGFR1 CYP1B1 TBC1D13 PEMT SULT1A1 FGFR2 PLEKHF1 SPHK1 ANXA4 HK2 LEF1 CAT ASPH HMOX1 VEGFC CCN1 XDH AGT RGS3 WNT5A TGFB2 GPAT4 ZEB2 SMAD3 CNKSR3 ST3GAL1 OSBPL1A BTG1 NFKBIA TAX1BP1 GDPD1 PLEKHG5 ZBTB16 FGF10 SOCS2 CYB5B RASA3 FBXW8 DDIT4 ARHGEF3 TSC22D3 ABCD2 RGS2 ADRB2 TGM2 PPARGC1A CERS6 PLD1 NET1 LOX AGPAT4 BMPER PMVK VDR PIK3R1 ADAMTSL4 APBB2 ANGPTL4 PTEN STARD4 HIPK1 PTGDS BCL6 OSBPL11 MUC2
